Source: Rummagene, which extracts columns of genes from supplementary tables. Genes are given as human symbols even where the study used another organism, and not in the table's order.

Genes (5): CLDN1, CXCL8, KRT14, HPRT1, IVL
Column: fphar-16-1629941.nxml-TABLE_1-Gene

Paper: PMC12319341
